Paper: PMC2374988
Source: Rummagene, which extracts columns of genes from supplementary tables. Genes are given as human symbols even where the study used another organism, and not in the table's order.

Column: gb-2007-8-8-r157-S2.xls-Imported_SupplTableS2_txt-Gene
Caption: clusters and Fisher's test P value with outcome as binary phenotype. Additional data file **2**  Additional data file 2Columns label the gene, the negative kurtosis of its expression profile over 527 ER+ samples, the number of clusters predicted by PAC and Fisher's test P value testing for an association between outcome and the two clusters  Click here for file
Genes (183): ABCC5, ALDH2, ALDH9A1, ANXA3, AP3S1, APOD, AREG, ASPN, ATIC, ATP1B1, ATP5IF1, ATP5PO, ATP6V1B1, BAMBI, BIN3, BOLA1, CCN1, CCN2, CCN5, CDC42SE1, CDH3, CDS1, CEP350, CHAD, CILP, CITED1, CKS1B, CMTM6, CNN3, COG2, COL11A1, COX6C, COXFA4, CTSB, CTSZ, CXCL14, CYP2J2, DDX46, DHFR, DHRS2, DUSP6, DYNC1LI2, E2F1, ECHS1, EGR1, ELOC, ELOVL5, EMILIN1, EPHX2, FADS2, FBN1, FKBP3, FLNA, FYB1, GALNT3, GMNN, GNPAT, GOT2, GSTM3, H2AC18, H2BC5, H3-3A, HERC6, HLA-DPB1, HLA-DQB1, HLA-G, HMGB2, HMGCL, HMGN1, HOXB2, HSFX1, HSPB1, HTATSF1, IFI30, IFIT1, IGLL1, IRX4, ISG15, ITM2B, JAG1, KCNK1, KIF13B, KIFC1, KLF2, KTN1, LAPTM4B, LGALS1, LIN7A, LPL, LRP2, LRRN2, LTBP1, LTF, MAD2L1, MMP11, MT2A, MX1, NAT1, NDUFAB1, NEMF, NHERF2, NID2, NLRP2, NME7, NOP53, NPM1, NPY1R, NUDT1, NUP133, OLFM1, OVOL1, PCNP, PDCD4, PDE6B, PDZK1, PGR, PIP, PKMYT1, PPP2R3B, PRRX2, PSD3, PSME3, PYCARD, QDPR, RABEP1, RBM3, RBM5, RHOBTB2, RNASE1, RNF6, RNF7, RPL10, RPL26L1, RPL4, RPS15, RPS9, RTCA, S100P, SCGB1D2, SCGB2A2, SCUBE2, SDCBP, SEC14L2, SERPINA3, SERPINA5, SIX1, SKIC8, SLC16A5, SLC1A1, SLC25A15, SLC27A5, SLC39A6, SMARCC2, SNRPE, SNU13, SORL1, SREBF1, STK39, STXBP3, TAF7, TAGLN, TBC1D13, TBCA, TFAP2B, TFF1, TFF3, TGFBI, THAP4, TMBIM4, TOMM20, TRADD, TRAPPC4, UBE2C, UNG, UQCRB, VASH1, VPS13A, VWF, WDR6, WFDC2, ZHX3, ZMYND10, ZNF407

Column: gb-2007-8-8-r157-S5.xls-SupplTableS3_txt-Gene; gb-2007-8-8-r157-S1.xls-Imported_SupplTableS1_txt-Gene
Caption: 2 is a table showing the 193 genes with negative kurtosis expression profiles over **5**  Additional data file 5Table gives the gene expression centroids over the five identified ER- subclasses. Centroids were defined over the 813 genes with negative kurtosis expression profiles  Click here for file
Genes (762): AARS1, ABL1, ABLIM3, ACOT2, ACOT7, ACTA2, ACTB, ACTG1, ACTG2, ACTL6A, ACVR1, ADA, ADAM12, ADAM8, ADAMDEC1, ADAMTS2, ADAP2, ADH1B, ADK, AGTPBP1, AHCY, AHNAK, AIF1, AIFM1, AIP, AKR1A1, ALDH2, ALDH4A1, ALDH9A1, ALOX5, ANK3, ANO1, AP1S2, AP2A2, AP3D1, AP3S1, APEX1, APIP, APLP2, APOD, APOL3, APRT, AQR, AR, ARHGAP29, ARHGDIB, ARHGEF10, ARL4D, ARL6IP4, ARMCX2, ARNT2, ARPC1B, ARPC3, ASAP1, ASF1A, ATG4B, ATP1B1, ATP5F1D, ATP5MC2, ATP6V1B1, ATP6V1G1, ATR, AXL, AZGP1, BAG2, BANP, BAZ1A, BCAP31, BCKDK, BFAR, BLVRA, BNIP3L, BTF3, BZW1, BZW2, C1QA, C3, CALD1, CALM1, CALM3, CALY, CAMLG, CAT, CBR3, CCDC6, CCL4, CCN2, CCN5, CD164, CD2, CD28, CD3G, CD53, CD59, CD63, CD69, CDC20, CDC23, CDC25B, CDCA8, CDH11, CDK2, CDK2AP1, CDKN2A, CEBPD, CENPN, CEP170B, CFAP45, CFB, CFL1, CHAF1A, CHI3L2, CHSY1, CIAO2B, CIB2, CKB, CKLF, CKS1B, CKS2, CLCA2, CLIC2, CLIP3, CLMN, CLN3, CMC2, CMTM6, CNN2, CNN3, CNPY2, COL15A1, COL3A1, COL5A1, COL5A2, COL6A1, COL9A3, COMMD8, COPB1, COPB2, COPG2, COX5B, COX6A1, COX7A2, CP, CRAT, CRY2, CRYAB, CSRP2, CST3, CSTF3, CTDSPL, CTNNBIP1, CTPS1, CTR9, CTSC, CTSH, CTSZ, CX3CL1, CXCL10, CXCL13, CXCL9, CXCR3, CYB561D2, CYB5A, CYC1, CYTH1, DAAM1, DACT1, DAP, DAP3, DAPP1, DCN, DDB1, DDIT4, DDT, DDX39A, DDX42, DECR2, DEFB1, DGCR2, DGCR6, DHFR, DHRS4, DHRS7, DHX29, DHX9, DIAPH2, DIMT1, DKC1, DNAJC2, DNALI1, DNASE2, DNMT3B, DOCK1, DPP3, DPP8, DRAP1, DRG2, DTYMK, DUSP1, DUSP4, DUSP5, DUSP6, DVL1, DYNC1LI2, DYNLT3, EBP, ECHDC1, EDIL3, EEF1D, EGR1, EI24, EIF2AK2, EIF2B2, EIF4A2, EIF4A3, EIF4G1, EIF4H, EIF5A2, EIF5B, ELAPOR1, ELOC, ELP5, EMP1, EN1, ENPP1, EPAS1, ERBB2, ERH, ESRRA, ESYT1, EXOSC4, FABP7, FADS2, FAM3C, FAR2, FAU, FBN1, FBP1, FBXO21, FBXO28, FCGBP, FGF13, FGL2, FH, FHL2, FHOD1, FOXA1, FOXD1, FRG1, FTSJ3, FXR1, FYB1, FZD4, FZD7, GABRP, GALNT1, GALNT10, GALNT7, GAMT, GAPDH, GART, GAS1, GATA3, GATB, GCLM, GDI2, GFOD1, GGH, GLB1, GLI3, GLRB, GLRX, GMNN, GMPR2, GMPS, GNA11, GOLGB1, GP1BB, GPI, GPR171, GPRC5C, GPX4, GSN, GSR, GSS, GSTM3, GSTP1, GTF2H2, GTPBP4, GUK1, GZMB, H1-0, H2AC15, H2AC18, H2BC11, H2BC5, H3-3A, H3C1, H3C12, HACD2, HCFC1R1, HDAC2, HDGF, HEBP2, HGS, HIPK1, HK1, HLA-A, HLA-B, HLA-DPA1, HLA-DPB1, HLA-DQB1, HLA-DRA, HLA-DRB1, HLA-DRB5, HLA-F, HLA-G, HMGB2, HMGCL, HMGCR, HMGN1, HMOX2, HNMT, HNRNPAB, HNRNPF, HNRNPH1, HNRNPU, HSBP1, HSF1, HSP90AB1, HSPA14, HSPA9, HSPD1, HTATIP2, HTRA1, HYPK, ICA1, ICMT, ID1, IDH1, IFI16, IFI30, IFI44, IFIT1, IFITM1, IFITM2, IFNGR1, IGBP1, IGFBP2, IGLL1, IL10RA, IL1RAP, ILF2, IMPACT, ING4, INHBB, INPP5J, IPO7, IRF7, IRF9, IRX4, ISG15, ISG20, ITGB2, ITPR3, IVNS1ABP, JUNB, KAT8, KCNN4, KDM5B, KHDC4, KIF11, KIFC1, KLF2, KLF8, KLHDC2, KLK6, KPNA2, KRT17, KRT23, KRT5, KTN1, KYNU, LACTB2, LAMB1, LAMB3, LAMTOR5, LARS2, LCP1, LDHB, LEPROTL1, LGALS1, LGALS3, LILRB2, LILRB3, LIMA1, LIMK1, LIMS2, LMCD1, LONP1, LRP10, LRRN2, LSM5, LTBP1, LTF, LY9, LY96, LYN, LYPLA1, MAEA, MAFB, MAOB, MAP4K5, MAP7, MARCHF7, MARK2, MBD4, MCCC1, MCM2, MCM3, MEA1, MGAT4A, MGLL, MIA, MID1, MID1IP1, MMP11, MMP7, MPHOSPH6, MRPL23, MRPL3, MRPL33, MRPS17, MRPS27, MRPS31, MRPS33, MSN, MT1G, MT2A, MTERF3, MTPAP, MVP, MX1, MYB, MYCBP, MYCBP2, MYLIP, MYO5C, MYOF, NANS, NARS1, NASP, NAV1, NCBP2, NDC80, NDN, NDRG1, NDUFA1, NDUFA5, NDUFB5, NDUFB8, NDUFS5, NDUFV1, NELFE, NEMF, NET1, NFE2L3, NFIA, NFIB, NFKBIA, NHERF1, NID2, NLRP2, NMB, NME1, NME4, NMI, NMU, NNMT, NPDC1, NPM1, NQO1, NR3C1, NRIP1, NSA2, NUCB2, NUDT1, NUDT11, NUP133, ODF2, OLFM1, ORMDL2, OVOL1, P2RY2, PABPC1, PAICS, PAK1IP1, PAPSS1, PAXIP1, PCK2, PCNA, PDCD10, PDE6B, PDGFC, PDGFRL, PDHA1, PDLIM3, PER1, PER2, PFDN2, PGM3, PHF3, PHIP, PHKB, PIM2, PIP, PIP4K2A, PLA2G4A, PLAAT4, PLAC8, PLAU, PLEK, PLK2, PLOD1, PLPP3, PLS3, PLSCR1, PMM2, POLR2E, POLR2F, POLR2L, POLR3E, PON2, PPP1R1A, PPP1R7, PPP2R2D, PPP2R3B, PRAME, PREB, PRKACA, PRKAR2B, PRKCI, PRKX, PROM1, PRPF31, PRPSAP1, PRRX2, PSMB1, PSMB10, PSMD1, PSMD4, PSME2, PSPH, PTK6, PTMA, PTPRC, PTPRM, PUF60, PURA, PXDN, PYCARD, PYCR1, QPRT, RAB31, RAB35, RAD21, RAD51, RAI14, RANBP2, RARRES1, RBM4B, RBMX2, RELB, REPIN1, RFC4, RFXANK, RGS1, RGS2, RGS20, RGS5, RHOBTB2, RNASEH2A, RNASET2, RND3, RNF103, RNF11, RNF5, RNPS1, RPA3, RPL22, RPL35A, RPL36, RPL36AL, RPL37, RPL4, RPS15, RPS17, RPS2, RPS29, RPS3, RPS9, RREB1, RRM2, RRP15, RRS1, RTCA, RTL8C, RUNX3, S100A14, S100A6, S100A7, S100A8, S100A9, S100P, SAMSN1, SASH1, SC5D, SCFD1, SCRIB, SDC1, SEC61A1, SELENOW, SEMA3C, SEPHS1, SEPHS2, SERPINA3, SERPINB5, SFRP1, SFSWAP, SH3YL1, SHTN1, SIGMAR1, SKAP1, SLC16A3, SLC1A4, SLC2A1, SLC35D1, SLC7A7, SLCO2A1, SLCO3A1, SLIT3, SMS, SMTN, SMYD2, SNRPA1, SNRPC, SNRPD2, SNRPD3, SNRPE, SNRPF, SNU13, SOD2, SOD3, SOX11, SP110, SPARC, SPARCL1, SPP1, SRP54, SRP9, SRPK1, SSB, SSR4, SSRP1, ST3GAL4, STARD7, STAT1, STMN1, STRN4, STUB1, STXBP3, SURF2, SYNCRIP, SYNE2, TAP1, TBCE, TBK1, TBX2, TCEAL9, TCF7L2, TCFL5, TERF1, TFAP2B, TFF3, TFG, TGFBR1, THBS2, TICAM1, TIMM9, TLE1, TLR2, TM4SF1, TMEM132A, TNFRSF14, TNFRSF17, TOM1L2, TOMM20, TOX3, TPI1, TPM4, TPRKB, TPT1, TRAP1, TRAPPC2L, TRAPPC8, TRIM2, TRIM22, TRIP11, TRO, TSPAN13, TSPAN15, TSPO, TTC9, TUBB, TUSC3, TXN, TXNL4B, TYMS, UBA3, UBD, UBE2L6, UBE2Q1, UBE2S, UBE2V2, UBP1, UCHL5, UNG, UQCRB, UQCRC2, UROD, USP7, VASH1, VAV3, VDR, VGLL1, VPS13A, VPS28, VRK2, WASHC3, WDHD1, WDR1, WDR41, WSB2, XCL2, XRCC5, YAP1, YWHAZ, ZBTB5, ZDHHC7, ZFP36, ZFR, ZFTRAF1, ZHX3, ZMYM2, ZNF146, ZNF200, ZNF207, ZNF226, ZNF239, ZNF302, ZNF593, ZNHIT1
